Paper: PMC7156119
Gene lists read by software from the paper's tables and supplementary files (Rummagene). Names were converted to human gene symbols, whatever the organism studied; row order is not kept.

Column: mmc1.xlsx-Table_S2-Unnamed_6
Caption: Multimedia component 1
Genes (49): ACE2 ANPEP ANXA5 AXL CD209 CD46 CD55 CD81 CDHR3 CLDN1 CLEC4G CLEC4M CLEC5A CXADR DAG1 DPP4 EFNB2 EFNB3 EGFR HAVCR1 ICAM1 ITGA2 ITGA5 ITGAV ITGB1 ITGB3 ITGB6 ITGB8 LAMP1 LDLR MERTK MOG NCAM1 NECTIN4 NGFR NPC1 OCLN PHB1 PVR RPSA SCARB1 SCARB2 SELPLG SIGLEC1 SLAMF1 SLC10A1 TFRC TYRO3 VCAM1
